Paper: PMC8549615
Gene lists read by software from the paper's tables and supplementary files (Rummagene). Names were converted to human gene symbols, whatever the organism studied; row order is not kept.

Column: EVA-14-2470-s001.xlsx-TableS9-Unnamed_8
Caption: years before this study (Adams et al., 2014; Maitland & Lyle, 2013) (see Table **S1**)  Table S1‐11  Click here for additional data file
Genes (235): A1CF, ABCA1, ABL2, ABR, ACAP1, AIG1, ALG6, ALMS1, ALPK3, AMOT, AMPD3, ANK1, ANK3, APBA2, AQP9, ARF4, ARSA, ATAD2, ATP6V0C, AUTS2, BAALC, BAG6, BFSP2, BICC1, BMP1, BMS1, BRDT, CANX, CARD9, CCDC88A, CDYL, CELF4, CEMIP, CHD6, CHIA, CIC, CIP2A, CKLF, CLCN1, CLIP1, CLOCK, CNTD1, COPA, COPB2, COPS8, COX6A1, CPSF4, CPT1A, CPXM1, CSMD3, CXCL2, DAW1, DCLK2, DCP1B, DOC2B, DOCK2, DOCK9, DOK6, DOK7, DRGX, DSEL, EDEM3, ELF4, ELL2, EPN2, ERBIN, EVL, EYA3, FAM3C, FBXL3, FBXO21, FGD4, FNDC1, FOSB, FOXP2, GATM, GCSH, GHR, GLI3, GNA11, GNA13, GNPAT, GRHPR, GRIK4, GRINA, GRIP2, GRK6, HARS1, HCN2, HCN3, HEY1, HINFP, HNRNPU, IGF2R, IGSF3, INSR, IRAG1, ITPR2, KDM3B, KDM6B, KDM7A, KIAA1217, KIF24, KLF15, LAMA5, LARP4, LDB1, LHX9, LMNB1, LNX1, LONP2, LPAR4, LRCH3, LRP4, MASP1, MAST1, MAST4, MCTP2, MKNK1, MKRN2, MORC3, MPEG1, MPP7, MSH2, MTMR3, NAAA, NACC1, NBR1, NCF2, NDOR1, NDRG3, NDRG4, NEXN, NFYC, NID2, NOTO, NPHS1, NR3C2, NSD2, NTMT1, OBSCN, OPN5, OTOF, OTOL1, PACS2, PAK3, PAK5, PAX7, PCNT, PCSK5, PDE4D, PDZD4, PGAP2, PISD, PKN2, PLA2R1, PMS1, POLR2D, POLR2L, PPIL1, PPM1B, PRLR, PTEN, PTK2B, PTPRF, RBM19, RBM24, RC3H2, RGL1, RGS12, RLBP1, RPAP1, RRAGC, RTF1, RUFY3, SALL2, SCYL2, SEPTIN9, SEZ6, SGMS1, SH2B2, SIK2, SLC61A1, SLMAP, SOX13, SPAG1, SPEG, SPICE1, SPNS2, SPO11, SRPK1, SRSF7, STIM1, STRBP, SUPT20H, SVEP1, SYN3, TANC1, TASOR, TENM3, TERT, THBS4, TLE4, TNNT3, TOMM20, TOX, TPCN2, TPRG1L, TPST2, TRIO, TRPM1, TTBK2, TTC3, TTC38, TTF2, TTYH3, TULP3, UBN1, UBR3, UBTD1, UNC79, UST, VEGFC, VPS8, VWA8, WASF3, WBP2, WDFY3, WDR45B, WWC2, XKR6, XKR7, ZFYVE28, ZMIZ2, ZMYM3
